Paper: PMC12846922 (part 1 of 3)
Source: Rummagene, which extracts columns of genes from supplementary tables. Genes are given as human symbols even where the study used another organism, and not in the table's order.

Column: 41388_2025_3662_MOESM2_ESM.xlsx-Table_S4-Table_S4_DEGs_regulated_by_EZH2_inhibitors_in_LNCaP_cells_after_6_days_of_treatment_log₂FC_0_585_padj_0_05_related_to_Figure_S3B
Genes (2037): A3GALT2, A4GALT, ABCA12, ABCC8, ABCE1, ABCG1, ABHD2, ABLIM2, ACADSB, ACAP2, ACAT2, ACBD5, ACOT1, ACOX2, ACP3, ACP4, ACP5, ACR, ACRV1, ACSL1, ACSM1, ACSM3, ADAM2, ADAM23, ADAM8, ADAMTS1, ADAMTS15, ADAMTS17, ADAMTS7, ADAP2, ADARB2, ADCY10, ADCY3, ADCY5, ADD3, ADGRB1, ADGRG3, ADGRG6, ADH1C, ADK, ADM5, ADRA2A, ADRA2B, ADRA2C, ADRB1, ADSS2, AFAP1L2, AFF4, AGAP4, AGAP6, AGAP9, AGER, AGRN, AHDC1, AHNAK2, AHRR, AIFM2, AK4, AK6, AKAP11, AKAP12, AKAP5, AKAP7, AKR1C1, AKR1C2, AKR1C3, AKR7L, ALDH5A1, ALG10, ALG10B, ALG11, ALOX5, ALPK2, ALS2CL, AMACR, AMD1, AMH, AMIGO2, ANGPT2, ANGPTL4, ANKDD1A, ANKK1, ANKLE1, ANKRD24, ANKRD65, ANKS1B, ANKS3, ANLN, ANO7, ANOS1, ANP32B, ANP32E, ANTXR2, ANTXRL, ANXA1, AOC1, AOC2, AOC3, AP3B2, APCDD1, APLN, APOL1, APOLD1, APPL1, AQP1, ARAP2, ARC, ARFGEF1, ARFGEF3, ARHGAP10, ARHGAP11A, ARHGAP11B, ARHGAP19, ARHGAP23, ARHGAP27, ARHGAP4, ARHGAP42, ARHGAP5, ARHGDIB, ARHGEF4, ARL13B, ARL4C, ARL5B, ARL6IP1, ARMC1, ARMC12, ARMH1, ARRDC1, ASB16, ASGR1, ASIC3, ASNS, ASNSD1, ASPG, ASPH, ASPM, ASTN1, ASXL2, ATAD1, ATAD2, ATAD3C, ATAD5, ATG9B, ATL2, ATN1, ATP10D, ATP11A, ATP13A3, ATP1B2, ATP2A1, ATP2A3, ATP5ME, ATP5MF, ATP6V0C, ATP6V1B1, ATP6V1F, ATXN7L2, AUTS2, AZGP1, AZIN1, B3GNT9, B4GALNT3, B4GALT6, BACE2, BACH1, BAIAP2L2, BAIAP3, BAMBI, BARD1, BCAM, BCAS1, BCHE, BCL2, BCL2L11, BCL6, BCO2, BDP1, BEAN1, BEND4, BEST1, BEST4, BET1, BEX1, BEX5, BHLHE40, BICRA, BIRC3, BLM, BLOC1S6, BLTP3A, BLTP3B, BMP1, BMP6, BNIP3, BOC, BPIFB1, BRCA1, BRCA2, BRDT, BRICD5, BRIP1, BRSK1, BRSK2, BSG, BTBD8, BTG1, BTG3, BUB1, BUB1B, BZW1, C10orf143, C11orf98, C18orf54, C19orf73, C19orf81, C1D, C1QL4, C1QTNF12, C1S, C1orf159, C20orf204, C21orf91, C2orf69, C2orf72, C4orf46, C5orf24, C5orf34, C6orf52, C8G, C9orf72, CA9, CACNA1C, CACNA1H, CACNA2D2, CADM2, CALCRL, CALM2, CALML6, CAMK1D, CAMK2B, CAMK2N1, CAMKV, CAND1, CAPN12, CAPN3, CAPN7, CAPS, CAPS2, CAPZA2, CARF, CARNMT1, CARNS1, CASKIN2, CASTOR2, CATSPERG, CBLN2, CCDC117, CCDC146, CCDC15, CCDC150, CCDC154, CCDC17, CCDC186, CCDC34, CCDC39, CCDC40, CCDC85A, CCDC92, CCL2, CCNA2, CCNB1, CCNB2, CCNE2, CCNG1, CCNP, CCNT1, CCP110, CD163L1, CD200, CD274, CD2AP, CD300C, CD37, CD5, CD63, CDC25C, CDC37, CDC42SE2, CDC45, CDC6, CDC7, CDCA2, CDCA5, CDCA7, CDCA7L, CDH12, CDH15, CDH4, CDHR1, CDHR2, CDHR3, CDHR5, CDK1, CDK11A, CDK18, CDK6, CDKN1B, CDKN1C, CDSN, CDT1, CEACAM1, CEACAM19, CEBPB, CEBPG, CEBPZ, CELF6, CELSR1, CENATAC, CENPA, CENPE, CENPF, CENPH, CENPI, CENPK, CENPL, CENPQ, CENPU, CEP152, CEP20, CEP350, CEP44, CEP55, CEP57, CEP57L1, CEP76, CEP78, CEP97, CETN3, CFAP126, CFAP144, CFAP276, CFAP65, CFAP92, CFAP96, CFAP97, CFAP99, CGRRF1, CHAC1, CHAC2, CHD7, CHEK1, CHEK2, CHML, CHMP2B, CHMP4C, CHRD, CHRNA10, CHRNA2, CHRNA4, CHRNB1, CHST11, CHST15, CHST3, CHST5, CHUK, CIAO2A, CIITA, CILK1, CIMIP2A, CIMIP2B, CIP2A, CISD2, CKAP2, CKAP2L, CKMT2, CKS1B, CKS2, CLDN11, CLDN12, CLDN9, CLEC3B, CLEC4F, CLGN, CLIC4, CLIP3, CLPTM1, CLSPN, CLTC, CLU, CMBL, CMC2, CMPK2, CMTM3, CMTM4, CMTM7, CMTM8, CNGB3, CNIH1, CNOT1, CNOT6L, CNOT7, COL11A2, COL12A1, COL17A1, COL18A1, COL1A1, COL24A1, COL27A1, COL28A1, COL3A1, COL4A3, COL5A1, COL5A2, COL6A1, COL6A2, COL7A1, COL8A2, COLQ, COMMD2, COPB1, COPS2, CORO7, COX7B2, COX7C, COXFA4L2, CPAMD8, CPD, CPEB4, CPLX1, CPNE3, CPT2, CPZ, CRABP2, CRB2, CREB5, CRIP1, CRIP2, CRISP3, CRYBB2, CRYBG3, CSE1L, CSF2RB, CSNK1A1, CSPG4, CSTB, CTAGE9, CTBS, CTDSPL, CTDSPL2, CTH, CTNNAL1, CTRL, CUBN, CUL4B, CUL5, CUX2, CYP26B1, CYP2E1, CYP2J2, CYP2S1, CYP2W1, CYP3A5, CYP4F12, CYP4F8, CYP51A1, DAAM2, DARS1, DBF4, DBI, DBT, DCK, DCPH1, DCUN1D1, DDI2, DDIT4, DDR2, DDT, DDX18, DDX21, DDX60, DEGS2, DEK, DENND1B, DENND3, DENND4A, DENND4C, DEPDC1, DEPDC1B, DEPP1, DERL3, DEUP1, DGKB, DGKE, DGKH, DHFR, DHRS7B, DIAPH3, DIO1, DIO3, DIPK2A, DKK3, DLEC1, DLG4, DLGAP5, DLK2, DLX2, DMBX1, DMKN, DNAAF11, DNAH1, DNAH8, DNASE1L3, DNM1, DOCK10, DOCK3, DOCK5, DOK3, DPP8, DPY19L4, DRC12, DRC2, DRD4, DSC3, DSCC1, DSN1, DTD2, DTL, DUOX1, DUOXA1, DUSP15, DYNC1I1, DYNC2LI1, DYNLRB1, DYSF, DZANK1, DZIP1L, E2F7, E2F8, EBF3, EBF4, ECE1, ECM1, ECT2, EEF1A1, EEF1E1, EEIG2, EFEMP2, EFHC2, EFNA5, EFNB2, EFNB3, EFR3A, EIF2S2, EIF3E, EIF4B, EIF4EBP3, EIF5AL1, ELAPOR1, ELFN2, ELMOD2, ELOF1, ELOVL6, EML6, ENDOV, ENTPD3, ENTPD8, ENTREP1, ENTREP2, EPAS1, EPB41L3, EPHA7, EPHB2, EPHB6, EPM2A, EPRS1, EPS8L1, ERCC6L, ERFE, ERI1, ERI2, ERN1, ERO1A, ERV3-1, ESAM, ESCO1, ESCO2, ESPN, ESYT1, ETV3, EXD3, EXO1, EXOC5, EXOC6B, EXOSC8, EXPH5, EYA2, F3, F8A1, FADS1, FAM111B, FAM135A, FAM161A, FAM169A, FAM193B, FAM199X, FAM229A, FAM3B, FAM3D, FAM89A, FAM91A1, FANCB, FANCD2, FANCI, FARP1, FBLL1, FBLN1, FBLN2, FBXL17, FBXL5, FBXL7, FBXO28, FBXO5, FBXW10B, FBXW11, FCGBP, FCGRT, FCHO2, FDXACB1, FECH, FEM1B, FEM1C, FER1L6, FERMT3, FFAR2, FGFRL1, FHOD3, FMNL2, FN1, FNDC5, FNIP1, FOXD1, FOXD4, FOXD4L1, FOXD4L3, FOXD4L4, FOXJ1, FOXN2, FOXO6, FOXP4, FRAS1, FRMD5, FRMPD1, FRY, FSD1, FTCD, FXYD1, FXYD3, FXYD5, FZD2, G2E3, G3BP2, GAA, GAB2, GABBR1, GABRA5, GABRE, GAD1, GAL3ST2, GAL3ST4, GALNS, GALNT14, GALNT9, GALR3, GARIN1A, GAS2L3, GASK1B, GBE1, GBP2, GCC2, GCLM, GDPD1, GDPD3, GDPD5, GEMIN2, GFPT1, GFY, GGCT, GINS1, GK, GLDC, GLI4, GLP1R, GLYATL2, GMCL1, GMFB, GNA13, GNAI1, GNAO1, GNB4, GNG13, GNRHR, GOLGA6L10, GOLGA8R, GOLPH3L, GOLT1B, GP1BA, GP6, GPAM, GPAT2, GPATCH2L, GPC1, GPC6, GPD1, GPD2, GPER1, GPNMB, GPR135, GPR153, GPR27, GPR35, GPR37, GPR68, GPRASP1, GPRC5B, GPRIN2, GPSM2, GPT2, GPX2, GPX8, GREB1, GRHL3, GRID2IP, GRIK1, GRIK2, GRIK5, GRIN2C, GRIN2D, GRIN3A, GRIN3B, GRPEL2, GSDMB, GSDME, GSN, GSTCD, GTF2A1, GTF2E1, GTF3C4, GTSE1, GULP1, GXYLT2, H1-2, H2AC15, H2AC17, H2AC6, H2AC8, H2BC11, H2BC12, H2BC13, H2BC18, H2BC21, H2BC5, H2BW1, H3-5, H3C13, H4C3, H4C4, H4C5, H4C8, H6PD, HACD1, HACD2, HAPLN3, HAS3, HASPIN, HAUS6, HBE1, HCFC1R1, HCN3, HEATR1, HEATR5A, HECTD1, HECTD4, HELZ2, HEPH, HES1, HGD, HGFAC, HHAT, HIC2, HINT3, HIVEP3, HLA-DOB, HLA-DPA1, HLA-F, HLF, HLTF, HMGB2, HMGCS1, HMMR, HOXB3, HOXB6, HOXC12, HOXC4, HOXC5, HOXC6, HPGD, HPRT1, HPX, HS3ST1, HSD17B11, HSD17B12, HSD17B3, HSPA13, HSPA8, HSPB8, HSPD1, HTRA1, IARS1, IARS2, IBTK, IDH1, IDI1, IER3, IER5L, IFI27L2, IFI44, IFITM10, IFITM2, IFITM3, IFT25, IFT70A, IFT81, IGF1R, IGF2R, IGFALS, IGFL4, IGSF22, IGSF5, IKBIP, IKZF3, IL11, IL1RAPL1, IL27RA, IL3RA, IL6ST, IMPACT, IMPG1, INPPL1, INSIG1, IPMK, IPO11, IPO5, IPO7, IPO8, IQCN, IQGAP2, IQSEC2, IREB2, IRX6, ITCH, ITGA2, ITGA3, ITGA5, ITGA7, ITGAD, ITGAV, ITGB1BP2, ITGB3BP, ITIH4, ITPRID2, JAG1, JAM3, JMJD1C, KALRN, KASH5, KATNAL2, KATNBL1, KBTBD6, KCNAB3, KCNC2, KCNC3, KCND1, KCND2, KCND3, KCNH2, KCNH3, KCNH8, KCNIP3, KCNJ4, KCNK17, KCNK9, KCNMA1, KCNN1, KCNQ2, KCNQ4, KCNT1, KCTD7, KDM7A, KGD4, KHDC1L, KHDRBS1, KIAA1614, KIAA1958, KIF11, KIF14, KIF15, KIF18A, KIF20B, KIF23, KIF2C, KIF4A, KIF5B, KIRREL1, KLF11, KLF3, KLF8, KLHL1, KLHL15, KLHL28, KLHL42, KLK1, KLK14, KLK15, KLK2, KLK3, KLK4, KLKB1, KNDC1, KNL1, KNTC1, KPNA5, KRT10, KRT14, KRT6C, KRTAP5-1, KRTAP5-9, KSR1, LACTB2, LAG3, LAMA5, LAMB1, LAMB3, LAMC3, LARGE2, LAT, LAT2, LATS1, LBH, LBR, LCAT, LCN12, LCOR, LDHA, LDLR, LEAP2, LEFTY1, LEMD3, LENEP, LENG1, LETM2, LGALS3BP, LGALS9, LGI3, LIAT1, LIN9, LINGO1, LINGO3, LINGO4, LIPE, LIX1L, LMBRD2, LMF1, LMNB1, LMO7, LNP1, LNPK, LONRF1, LONRF2, LPCAT4, LRATD1, LRATD2, LRFN2, LRGUK, LRPPRC, LRRC3, LRRC37A3, LRRC40, LRRC43, LRRC46, LRRC4B, LRRC58, LRRC7, LRRC73, LRRC8D, LRRCC1, LRRN2, LRRN3, LRRTM4, LSM11, LSM5, LSMEM2, LTF, LYG1, LYPLA1, LZTFL1, MACF1, MAD2L1, MAF, MAGEA2, MAL2, MAML2, MAN1A1, MAP1B, MAP2, MAP3K2, MAP3K20, MAP4K3, MAP6D1, MAPK10, MAPK6, MAPK8IP3, MAPRE2, MARVELD2, MAST1, MASTL, MAT2A, MATN2, MATN4, MBD6, MBTPS2, MC1R, MCC, MCF2L, MCL1, MCM10, MCM6, MCM8, MCTP1, MDGA1, MDK, ME1, MEIS3, MELK, METRNL, MEX3C, MFHAS1, MGST1, MIA2, MIB1, MICAL1, MICOS13, MIER3, MIGA1, MINAR1, MIPOL1, MIS18A, MIS18BP1, MMGT1, MMP10, MMP16, MMP17, MMP25, MMS22L, MND1, MNMIP1, MNS1, MOB1A, MORC3, MOSPD2, MOV10L1, MPHOSPH9, MPIG6B, MPV17, MPV17L2, MRC2, MRE11, MROH6, MRPL1, MRPL14, MRPL19, MRPS35, MS4A8, MSANTD1, MSH6, MSL3, MSLN, MSMP, MSS51, MTFR1, MTFR2, MTHFD1L, MTHFD2, MTHFS, MTMR6, MUC19, MUC2, MUC20, MUC6, MYB, MYH11, MYH15, MYH3, MYH7, MYH7B, MYO15A, MYO15B, MYO1H, MYO6, MYOF, MYPOP, MZF1, MZT1, MZT2B, N4BP2, NAA15, NAA30, NAA50, NACA2, NADK2, NAIP, NANP, NAP1L1, NAPSA, NAT1, NBEAL1, NCALD, NCAM2, NCAPG, NCAPG2, NCAPH, NCCRP1, NCKAP1, NCKAP5, NCKAP5L, NCOA2, NCOA7, NDC1, NDC80, NDUFA1, NDUFA3, NDUFS1, NEBL, NEDD1, NEIL3, NEK2, NEK3, NEK7, NEMP1, NEMP2, NEU3, NEU4, NEURL1, NFASC, NHLRC2, NIBAN1, NIPAL1, NIPSNAP2, NKD2, NKX6-1, NLGN3, NMNAT2, NMU, NNMT, NOL4L, NOS3, NOVA1, NPAS2, NPEPL1, NPFF, NPIPA1, NPIPA5, NPIPB11, NPIPB3, NPIPB5, NPIPB6, NPM1, NPTX2, NPW, NR1D2, NR2E3, NR6A1, NRAS, NRG3, NRG4, NRIP1, NRN1L, NRP1, NRXN2, NTN1, NTN5, NTNG1, NTS, NTSR1, NUBPL, NUDCD1, NUDT12, NUDT21, NUF2, NUFIP2, NUP133, NUP155, NUP62CL, NUP93, NUSAP1, NUTM2G, NXN, NXT2, OAF, OASL, OBSCN, OBSL1, OCLN, OGFRL1, OIP5, OLFM1, OLFM2, OMG, OPA1, OPRK1, OR13J1, OR51B5, ORC1, ORC6, OSR2, OTUD1, OTX1, OVGP1, OXR1, OXTR, P2RX2, P4HA1, PAFAH1B1, PAK2, PAK3, PAK6, PALMD, PAM, PANK1, PANK3, PAPSS2, PAQR6, PARP6, PARPBP, PATE3, PBK, PBRM1, PCBP3, PCDHA6, PCDHB10, PCDHB11, PCDHB13, PCDHB14, PCDHB15, PCDHB16, PCDHB2, PCDHB3, PCDHB4, PCDHB5, PCDHB6, PCDHB7, PCDHB8, PCDHGA10, PCDHGA2, PCDHGA3, PCDHGA4, PCDHGA8, PCDHGB3, PCK2, PCLAF, PCNA, PCNP, PCSK1N, PDGFA, PDIK1L, PDK1, PDLIM3, PDZD4, PEAR1, PEG3, PELI1, PER1, PFDN2, PFDN4, PFDN6, PFKFB4, PGAM4, PGBD4, PGC, PGK1, PHC1, PHF21B, PHGDH, PHGR1, PHKG1, PHLDA1, PHLDA2, PHOSPHO1, PHTF2, PI4K2B, PIANP, PIBF1, PIGX, PIGZ, PIK3AP1, PIK3CB, PIK3R5, PIKFYVE, PILRA, PIM1, PIN4, PJA2, PLA2G2A, PLA2G4A, PLA2G4B, PLA2G4D, PLA2G4F, PLA2G5, PLAC9, PLAGL1, PLAT, PLBD2, PLCB4, PLCG2, PLCH2, PLEKHA6, PLEKHF2, PLEKHG1, PLEKHG2, PLEKHG5, PLEKHH1, PLIN1, PLK4, PLOD2, PLP1, PLPPR2, PLPPR3, PLXDC1, PLXNA2, PLXNA3, PLXNB3, PMAIP1, PMEPA1, PNCK, PNMA2, POC1A, POC1B, PODXL2, POLD3, POLQ, POLR2J, POLR2J2, POLR2J3, POTEF, POTEI, POU2AF2, POU5F1, PPA2, PPARD, PPARG, PPAT, PPDPF, PPFIA4, PPIC, PPP1CB, PPP1CC, PPP1R13L, PPP1R18, PPP1R3F, PPP4R2, PPTC7, PRAC1, PRAF2, PRAG1, PRAM1, PRAP1, PRELID3B, PRIM1, PRIMPOL, PRKAA1, PRKAA2, PRKAR2A, PRKCA, PRKCI, PRKD3, PRKDC, PRR11, PRR16, PRR19, PRR22, PRR36, PRR5, PRRG1, PRRT1, PRSS1, PRSS23, PRUNE2, PSAT1, PSD, PSMB8, PTAR1, PTCH2, PTCHD4, PTGES3, PTP4A1, PTPN11, PTPN18, PTPN23, PTPN7, PTPRM, PTPRS, PTTG1, PUS7L, PWWP3B, PXDN, PYGM, RAB11FIP2, RAB23, RAB27B, RAB33B, RAB39B, RAB6D, RABL3, RACGAP1, RAD21, RAD51, RAD51AP1, RAD54L, RAD9B, RAI2, RALGPS2, RAPGEF6, RAPGEFL1, RARA, RASAL1, RASGRF2, RASL10A, RASSF2, RASSF3, RASSF4, RBBP8, RBBP8NL, RBL1, RBM24, RC3H2, RCAN2, RDH10, RDH12, RDH16, RDM1, RDX, REEP6, REL, RELN, RFC3, RFC4, RFK, RFPL2, RFXAP, RGMB, RGP1, RGS11, RHBDL1, RHBG, RHD, RIF1, RIMBP3, RIMS1, RIMS4, RIN1, RIN3, RIPOR3, RLN1, RMI1, RMI2, RNF125, RNF150, RNF169, RNF223, RNF24, RNGTT, RNLS, ROBO1, ROCK2, ROR2, RP2, RPA3, RPL23, RPL31, RPL38, RPS10, RPS11, RPS15, RPS29, RPS3A, RPS6KA6, RRM1, RRM2, RRM2B, RSL24D1, RSPO4, RTEL1, RTKN2, RTL8A, RTL8C, RTN1, RTN4RL1, RUFY4, RUMY1, RUMY2, RUMY3, RUMY4, S100A11, S100P, SACK1E, SACK1F, SALL4, SAMD12, SAMD13, SAMD4A, SAMD5, SANBR, SAP25, SARDH, SARM1, SASS6, SCART1, SCD, SCN1B, SCN8A, SCNN1B, SCNN1G, SCOC, SCT, SCUBE1, SCUBE3, SCX, SDC3, SDHAF4, SDK1, SDK2, SEC11C, SEC23A, SEC24A, SEL1L, SELENOV, SELL, SEMA3B, SEMA3F, SEMA6A, SEMA6B, SEMA6C, SEMA6D, SEMA7A, SEMG1, SEMG2, SERINC2, SERINC5, SERPINB5, SERPIND1, SERPINE2, SESN3, SFR1, SFTPA1, SFTPA2, SGK2, SGMS2, SGO1, SGO2, SGPP1, SGPP2, SH3BGRL3, SH3BP5, SH3RF3, SHANK1, SHC2, SHCBP1, SHISA2, SHPRH, SHROOM1, SI, SIAH1, SIDT1, SIRT4, SKA1, SKA2, SKA3, SLBP, SLC12A2, SLC12A4, SLC13A4, SLC15A2, SLC16A7, SLC16A8, SLC17A7, SLC19A2, SLC1A3, SLC1A4, SLC1A5, SLC22A1, SLC22A10, SLC22A17, SLC22A3, SLC24A3, SLC25A29, SLC25A34, SLC25A40, SLC26A1, SLC26A2, SLC27A3, SLC29A3, SLC30A4, SLC35A3, SLC35G5, SLC37A2, SLC38A2, SLC38A4, SLC45A2, SLC45A3, SLC4A3, SLC4A5, SLC4A7, SLC5A1, SLC5A3, SLC5A4, SLC6A16, SLC6A19, SLC6A6, SLC71A1, SLC7A10, SLC7A11, SLC7A2, SLC7A5, SLC7A9, SLC9A3, SLF1, SLITRK3, SLPI, SMAD5, SMC2, SMC3, SMC4, SMC5, SMCHD1, SMIM13, SMIM14, SMIM3, SMIM5, SMKR1, SMOC2, SNAI3, SNAP91, SNRNP35, SNTG2, SNX10, SNX16, SNX30, SNX4, SNX6, SOBP, SOCS4, SOD3, SOWAHB, SOX9, SP140L, SPACA6, SPACDR, SPAG16, SPATA31H1, SPATA6, SPATC1, SPC25, SPDL1, SPDYE1, SPDYE3, SPDYE6, SPEG, SPIN4, SPNS2, SPOCK1, SPOCK2, SPON1, SPOPL, SPRED3, SPTB, SPTBN1, SRCIN1, SRGAP1, SRGAP2C, SRGAP3, SRMS, SRP9, SRRM3, SRRM5, SSC5D, ST6GALNAC5, STAG2, STAMBPL1, STARD4, STARD9, STC1, STEAP1B, STIL, STK10, STK32A, STK38L, STMN1, STOM, STON1, STOX1, STOX2, STRC, STRN, STX1A, STXBP4, STXBP5L, SUB1, SUCLA2, SUCLG2, SULT1A2, SUV39H2, SUZ12, SVIP, SYN2, SYNE1, SYNGR3, SYNPO, SYT1, SYT2, SYT3, TAF1D, TAF5, TAGLN, TAMALIN, TAOK1, TAPT1, TARP, TAS1R1, TAS1R3, TAS2R5, TBC1D10C, TBC1D14, TBC1D4, TBC1D5, TBX15, TCEA1, TCEAL3, TCEAL5, TCEAL6, TCF19, TCF7L1, TCF7L2, TCP11L1, TCP11L2, TEAD3, TECR, TENM1, TENM2, TENM4, TENT4B, TEPSIN, TET1, TEX30, TFAM, TFAP2A, TFAP2E, TFEB, TGM1, TGM2, THAP5, THBS1, THNSL1, THSD7A, TICRR, TIMM8B, TINAGL1, TLCD4, TLCD5, TLL1, TLL2, TLN2, TM9SF3, TMCC2, TMED7, TMED8, TMEFF2, TMEM106B, TMEM108, TMEM123, TMEM150C, TMEM158, TMEM163, TMEM175, TMEM178A, TMEM179, TMEM181, TMEM190, TMEM258, TMEM266, TMEM267, TMEM38B, TMEM45A, TMEM59L, TMEM61, TMEM63B, TMEM68, TMEM88, TMEM8B, TMEM91, TMOD4, TMPO, TMPRSS13, TMPRSS4, TMPRSS6, TMPRSS9, TMSB10, TMSB4X, TMTC2, TNC, TNFAIP2, TNFRSF12A, TNFRSF25, TNIK, TNKS2, TNNI3, TNNT1, TNNT2, TNPO1, TNS2, TNS3, TOMM20, TOMM70, TOP2A, TOX2, TOX3, TPBG, TPP1, TPX2, TRABD2B, TRANK1, TRAPPC1, TRAPPC5, TRIB3, TRIM17, TRIM2, TRIM22, TRIM23, TRIM59, TRIQK, TRPC1, TRPM5, TRPV1, TRUB1, TSHZ3, TSLIG2, TSLP, TSNAX, TSPAN1, TSPAN10, TSPAN8, TSPEAR, TSPYL2, TTBK2, TTC14, TTC39B, TTK, TTLL10, TTLL3, TTR, TTYH1, TUBA1A, TUBA3D, TUBA3E, TUBA8, TUBB3, TWF1, TWIST1, TYRP1, UAP1, UBALD1, UBE2K, UBQLNL, UBR1, UBR3, UBXN2A, UBXN7, UCKL1, UCN, UCP3, UGDH, UGT2B10, UGT2B11, UGT2B15, UGT2B17, UHMK1, ULK4, UNC119B, UNC13D, UNC5C, UNG, UPK3BL1, UQCRHL, USF2, USP1, USP14, USP37, USP43, USP51, USP6, USP9Y, UST, UTP23, VANGL2, VBP1, VCX, VCX2, VEGFB, VIM, VIPR2, VPS26A, VSIR, VSTM2L, VTA1, VWA2, VWCE, VWDE, VWF, WAS, WDHD1, WDR41, WDR76, WDR83OS, WDR97, WEE1, WFIKKN1, WHRN, WIZ, WNT4, WNT5A, WSCD1, XKRX, XPOT, XRCC4, XYLT1, YAP1, YEATS4, ZAP70, ZBED6, ZBED8, ZBTB26, ZBTB33, ZBTB38, ZBTB41, ZBTB44, ZBTB46, ZBTB6, ZC3H12A, ZCCHC10, ZDBF2, ZDHHC11, ZDHHC15, ZDHHC8, ZFHX2, ZFP1, ZFP30, ZFP69B, ZFP82, ZFPM1, ZFYVE16, ZFYVE28, ZGRF1, ZMAT1, ZMAT5, ZMYND10, ZNF106, ZNF107, ZNF121, ZNF133, ZNF134, ZNF138, ZNF141, ZNF148, ZNF154, ZNF181, ZNF217, ZNF273, ZNF276, ZNF277, ZNF322, ZNF354C, ZNF365, ZNF367, ZNF385A, ZNF385B, ZNF420, ZNF430, ZNF436, ZNF470, ZNF492, ZNF501, ZNF547, ZNF569, ZNF624, ZNF648, ZNF671, ZNF675, ZNF678, ZNF680, ZNF681, ZNF695, ZNF699, ZNF703, ZNF709, ZNF711, ZNF714, ZNF718, ZNF721, ZNF730, ZNF738, ZNF770, ZNF774, ZNF800, ZNF813, ZNF85, ZNF852, ZNF862, ZNF891, ZNF92, ZNF93, ZNRF2, ZPLD1, ZRANB2, ZSCAN12, ZSCAN23, ZSWIM5, ZSWIM6, ZWILCH, ZXDA
